Paper: PMC3996541
Source: Rummagene, which extracts columns of genes from supplementary tables. Genes are given as human symbols even where the study used another organism, and not in the table's order.

Column: ncomms4600-s5.xlsx-Ag_proces_genes_mean_normal_cou-Transcript_abundance_of_genes_associated_to_the_antigen_processing_and_presentation_pathway_KEGG_pathway_hsa_04612
Caption: Supplementary Data 4Transcript abundance values
Genes (65): B2M, CALR, CANX, CD4, CD74, CD8A, CIITA, CREB1, CTSB, CTSL, CTSS, HLA-A, HLA-B, HLA-C, HLA-DMA, HLA-DMB, HLA-DOA, HLA-DOB, HLA-DPA1, HLA-DPB1, HLA-DQA1, HLA-DQA2, HLA-DQB1, HLA-DRA, HLA-DRB1, HLA-DRB5, HLA-E, HLA-F, HLA-G, HSP90AA1, HSP90AB1, HSPA1A, HSPA1B, HSPA1L, HSPA2, HSPA4, HSPA5, HSPA6, HSPA8, IFI30, IFNG, KIR2DL1, KIR2DL4, KIR2DS4, KIR3DL2, KLRC1, KLRC4, LGMN, NFYA, NFYB, NFYC, PDIA3, PSMB10, PSMB8, PSMB9, PSME1, PSME2, PSME3, RFX5, RFXANK, RFXAP, TAP1, TAP2, TAPBP, TNF

Column: ncomms4600-s6.xlsx-MIPs_with_ns-SNP-Unnamed_3
Caption: Supplementary Data 5List of identified polymorphic MIPs
Genes (470): ACOX1, ACSL3, ACTG1, ADAM22, ADCK1, AGPAT5, AHNAK2, AHSG, AKAP11, ANKLE2, APOBEC3F, APOO, APOOL, ARHGEF3, ARMC8, ARMC9, ASCC3, ATF4, ATP5MC1, ATXN10, AURKB, AZIN1, BBS10, BCAP31, BCL2A1, BCLAF1, BFSP2, BLM, BLOC1S4, BPTF, BRCA1, BRMS1, BTN3A3, BUB1B, C18orf21, CAMK4, CAMLG, CCDC59, CCDC69, CCDC73, CCDC88B, CCNE1, CCT3, CCT5, CCZ1B, CD82, CDK15, CDK18, CDT1, CEP57, CFAP298, CHCHD3, CHID1, CHL1, CHPF2, CIT, CKAP2, CLIP2, CLSPN, CLTC, CNOT12, CNTRL, COMMD8, COQ7, COX8A, CREB3, CS, CTBS, CTNNB1, CWF19L1, CYBA, CYFIP1, CYFIP2, CYP1B1, DBI, DCAF6, DCPS, DDOST, DDX50, DDX56, DHX35, DHX37, DIMT1, DLG1, DLGAP5, DNMT1, DOCK9, DPM1, DUSP22, EFCAB6, EFCAB7, EGLN2, EIF1AD, EIF3M, ELF1, ELF2, EPRS1, EPS15, ERBIN, ERCC3, ESD, EXO1, EXOSC10, EXOSC9, FANCD2, FANCF, FAR1, FASN, FAU, FCRLA, FGFR1OP2, FIGNL1, FRMD8, FUNDC2, G0S2, GANAB, GCC1, GLA, GLE1, GMPR, GMPS, GNL2, GNL3L, GOPC, GOSR2, GRP, GSTK1, GTF2B, GTF3C1, GUF1, H1-1, H1-2, H1-3, H1-6, H2AC1, H2AC7, H2AZ1, H2AZ2, H2BC18, H3-4, H3-5, H3C1, H3C2, H3C6, H4C1, H4C4, HADHB, HAUS1, HAUS4, HBA1, HBA2, HDAC5, HDLBP, HECTD3, HERC1, HINT1, HLA-A, HLA-B, HLA-C, HLA-DPB1, HLA-DQA1, HLA-DQA2, HLA-DQB1, HLA-DRB1, HLA-DRB5, HMGB2, HMGCR, HMMR, HOXC4, HSP90AB1, HSPB1, HSPH1, IFI16, IFI44, IFIT5, IFRD1, IFRD2, IFT172, IL1A, IL2RB, ILRUN, IMMT, INTS7, IPO8, IRF9, ISG20, ITGA4, ITGAL, JMJD7-PLA2G4B, KCTD10, KDM1B, KDM4C, KIAA0753, KIF18A, KIF20A, KIF20B, KIFC2, KMT2C, KRCC1, KRI1, KRT1, L3HYPDH, LAP3, LARS1, LCK, LCMT2, LDAH, LDHA, LMNA, LMNB1, LOC102724971, LPIN2, LRBA, LRCH1, LRPAP1, LSG1, LYRM2, MAFG, MAGEF1, MATR3, MCM3, MCM4, MCM7, MCPH1, MDM4, MEF2D, MEFV, MESD, METTL1, METTL5, MFN2, MGA, MIA2, MIIP, MIS18BP1, MKI67, MLH1, MMP7, MOB1A, MRPL2, MRPL4, MRPL43, MRPS21, MRPS31, MRPS7, MSH2, MTCH2, MTDH, MTHFD1, MX1, MYC, MYG1, MYO1D, MYO1E, MYO1G, N4BP2L2, NAA20, NADK, NBAS, NCAPD2, NCAPG2, NCBP3, NCF1, NCKAP1L, NEDD9, NEK6, NELFE, NFKBIA, NFKBIB, NFYC, NIT2, NLRP2, NLRP7, NOC2L, NOL7, NOLC1, NOMO1, NOP53, NQO1, NSFL1C, NSL1, NSMCE4A, NUP188, NUP210, NUP62, NUP88, OAS1, OAS3, OR8D1, OSGIN2, OXTR, PABPC3, PAIP2, PARP1, PARP10, PARP4, PBK, PCSK7, PDCD6, PDE6C, PDIA4, PECR, PEPD, PEX1, PHF20L1, PIGF, PIGT, PINK1, PLEK, PLIN3, PLK1, PLRG1, POLD3, POLR1A, POLR2E, POTEF, PPFIBP2, PPHLN1, PPIL2, PPP1R2, PPP2R1B, PPP2R5C, PRAMEF2, PRC1, PRDM15, PRDX5, PREX1, PRKCD, PRKDC, PRR14L, PRRC2C, PSMB6, PSMB8, PSMD8, PSMG2, PTPRN, PTPRZ1, PWP2, PXN, PYROXD1, R3HCC1, RAD54L, RASSF1, RBCK1, RBL1, RDM1, REV3L, RFK, RINT1, RLF, RMDN1, RNH1, RPAP2, RPL11, RPL15, RPL23, RPL26L1, RPL28, RPL31, RPL34, RPL4, RPL5, RPL7A, RPN2, RPS17, RPS27A, RPS6KA1, RPS7, RRN3, RRP36, RUBCNL, SAXO6, SCRN2, SDAD1, SEL1L, SENP6, SENP7, SERF2, SERPINB9, SF3B5, SINHCAF, SLC16A3, SLC25A10, SLC25A17, SLC25A32, SLC25A46, SLFN11, SLFN13, SLU7, SMARCA4, SMPD4, SNX14, SON, SORL1, SOS2, SPC24, SPECC1L, SPEG, SPTAN1, SQSTM1, SRRM2, STAT3, STAT5A, STAT5B, STAU2, STING1, STYXL1, SUN2, SYNE2, SYNE3, TACC3, TAOK3, TBC1D14, TBL3, TBX21, TCEANC, THRAP3, TJP2, TM7SF3, TMEM126B, TMEM132A, TMEM214, TOMM7, TOP6BL, TRAF3IP3, TRAPPC12, TRIM22, TRIM38, TRIP11, TSC22D3, TSNARE1, TTC7A, TUBGCP2, TXNDC11, TXNDC12, TXNL1, TYMS, UBA6, UBAC2, UBC, UBD, UBQLN1, UBR4, UHRF1, UPF3B, UQCRC2, URB1, UROD, UTRN, UVSSA, VAV2, VPS13A, VPS13B, VPS18, VRK2, WARS1, WASHC1, WDR36, WDR91, WEE1, WNK2, ZAN, ZBTB26, ZFYVE16, ZMIZ1, ZNF217, ZNF586, ZNF609, ZNF770, ZWINT

Column: ncomms4600-s4.xlsx-Exclusive_MIPs-Unnamed_3
Caption: Supplementary Data 3List of identified MIPs
Genes (655): ABCD1, ACAP1, ACAP2, ACBD5, ACBD6, ACIN1, ACTN4, ADAR, ADSL, AFTPH, AGER, AGL, AHCTF1, AHSA1, AKAP13, ALDOA, ALG5, AMPD2, ANKK1, ANKRD34C, AP1G1, AP2B1, AP3B1, AP5Z1, ARAP2, ARFGAP1, ARFGAP3, ARHGAP26, ARHGAP42, ARID1A, ARMC8, ASCC3, ATP5PB, AURKC, BAZ1B, BCL2A1, BCL2L12, BFSP2, BIN3, BLOC1S1, BLOC1S5, BLOC1S6, BRAP, BRD8, BUB1B, BUD13, C18orf21, C19orf53, C1GALT1C1, C3orf38, CAMK1D, CAPN1, CAPN15, CARMIL1, CAVIN2, CBX5, CBX6, CCDC73, CCNB2, CCT2, CD82, CDC23, CDC42BPG, CDH18, CDH9, CDIPT, CDK1, CDK11A, CDK14, CDK17, CDK18, CDT1, CEBPD, CENPE, CENPF, CENPH, CEP104, CEP70, CES4A, CFAP210, CFL1, CFL2, CFLAR, CHD6, CHD7, CHD8, CHD9, CHEK2, CHERP, CHL1, CHMP2B, CHST10, CLCC1, CLEC2D, CLIP2, CLTC, CNP, CNTRL, COMMD9, COPB2, COX15, CPSF2, CRNKL1, CRTAP, CSNK1A1, CSNK2A1, CSNK2A2, CSRP1, CUL3, CUL7, CXCR3, CYP1B1, CYP51A1, DBF4, DCAF15, DCPS, DCTN1, DCTN2, DDX24, DDX27, DDX56, DEK, DHCR24, DHFR, DICER1, DIS3, DNAH6, DNAJA1, DNAJB2, DNM2, DNMBP, DONSON, DPYD, DST, DSTN, DTX3L, DYNC1H1, DYRK1A, DYRK1B, EBF1, EBF3, EDC3, EEF1A1, EEF2, EFTUD2, EGLN2, EID2, EIF3L, EIF3M, EIF4E, ENO1, ENY2, EPM2AIP1, EPS15L1, ERLEC1, EXOC5, EXT2, FAM111A, FAM111B, FAM163A, FAM163B, FAM9C, FANCL, FAR1, FARP2, FASN, FASTKD3, FBXL6, FBXO41, FCMR, FDFT1, FGD2, FIRRM, FLNA, FMNL3, FNBP1, FNDC3A, FNDC3B, FNTA, FOXM1, FRMD4A, FRMD8, FTH1, FTMT, FXR1, G0S2, GBE1, GBP1, GCC1, GCN1, GDAP1, GEN1, GIGYF1, GIGYF2, GNA11, GNA15, GNB5, GNG5, GOLGA5, GOLPH3, GOPC, GOSR2, GRK6, GRP, GSTP1, GSX1, GTF2B, GTF2E2, GTF2I, GUF1, H1-1, H1-2, H1-3, H1-4, H1-5, H1-6, H3-3A, H3-3B, H3-4, H3-5, H3-7, H3C1, H3C10, H3C11, H3C12, H3C13, H3C14, H3C15, H3C2, H3C3, H3C4, H3C6, H3C7, H3C8, H4C1, H4C11, H4C12, H4C13, H4C14, H4C15, H4C16, H4C2, H4C3, H4C4, H4C5, H4C6, H4C7, H4C8, H4C9, HACL2, HASPIN, HAUS1, HBA1, HBA2, HDAC5, HDLBP, HEATR1, HELLS, HERC1, HERC5, HERPUD1, HLA-DQA1, HLA-DQA2, HLA-DQB1, HMGB2, HMGB3, HMOX1, HNF1A, HNF1B, HNRNPA3, HNRNPD, HSH2D, HSP90AA1, HSP90AB1, HSP90B1, HVCN1, IARS1, IFIH1, IFRD1, IFT81, IGLL5, IKZF5, IL1A, IL2RB, ILK, IMP3, INO80C, INTS3, INTS6, INTS6L, IRF4, ISM2, ITGAL, ITGB7, ITGB8, ITPR1, ITPR2, ITPRIP, JAK1, JMJD8, KATNA1, KDM1A, KDM5A, KDM5C, KIF11, KIF20B, KIF21B, KIF24, KIF2C, KIFAP3, KIN, KMT2A, KRCC1, KRI1, KSR1, LARS1, LCMT2, LGALS1, LGMN, LIMD2, LMNA, LNPEP, LOC102724971, LRBA, LRPAP1, LRRC37B, LSM6, LSP1, LTA, LYN, MACF1, MAD1L1, MAN1A1, MAP7D2, MAPKAP1, MAX, MCM2, MCM3, MCM3AP, MCM5, MCM6, MDM4, MDN1, MED27, METTL1, MFN1, MICOS10, MIIP, MITD1, MKI67, MKLN1, MKNK2, MMP7, MOV10, MPHOSPH9, MRPL54, MRPS15, MRPS17, MRPS33, MRPS7, MSC, MTCH2, MTDH, MTMR6, MTRR, MYC, MYLK, MYO1C, MYO5A, MYO6, NADK, NAE1, NAMPT, NAT10, NCAPD3, NCAPH, NCKAP5, NCOR1, NCOR2, NDE1, NFE2L1, NHLRC3, NLRP2, NLRP6, NMD3, NOC2L, NOMO1, NOMO2, NOMO3, NOP56, NQO1, NSMCE1, NUF2, NUP133, NUP155, NUP50, NUTM1, OAZ1, OR8D1, ORC3, OVCH1, OXTR, PAICS, PARP1, PARP9, PBRM1, PDCD4, PDE6C, PDHA1, PDZD8, PEX12, PFDN6, PFKFB3, PFKL, PFKM, PFKP, PGAM5, PHTF2, PIEZO1, PIK3CD, PLEKHA6, PLEKHM1, PML, PMPCA, PNCK, PNO1, POLD2, POLH, POLR1A, POLR2C, POLR2G, POT1, PPP1R12A, PPP1R2, PPP1R7, PPP2CA, PPP2CB, PPP4C, PPP6C, PRCC, PRDM1, PRDM10, PRDM2, PRKDC, PRMT2IP, PRPSAP1, PRRC2C, PSIP1, PSMC6, PSMD13, PSMD3, PSMD8, PSME3IP1, PTCHD1, PTPN12, PTPRC, PTPRN, PTPRZ1, PWP2, R3HCC1, RAB11FIP1, RAB3GAP1, RABGAP1L, RBBP8, RBL1, REV3L, RFC1, RFX2, RFXANK, RGS14, RHPN2, RILPL2, RIPOR1, RIT1, RNF213, RNF40, RNF5, RNH1, RPA3, RPL23A, RPL29, RPL3, RPL34, RPL4, RPL5, RPL9, RPRD1A, RPS10, RPS13, RPS25, RPS27, RPS27L, RPS3A, RRM2, RTF2, RUBCNL, RWDD4, SACS, SBNO2, SEC62, SEL1L, SERF2, SERPINB9, SERTAD3, SETX, SF3A1, SF3B2, SGSM2, SIGLEC9, SIN3A, SIN3B, SKA2, SLC16A6, SLC25A17, SLC25A32, SLFN11, SLFN13, SMARCAD1, SMARCD1, SMARCD2, SMARCE1, SMC1A, SMC3, SMC5, SMG9, SMN1, SMN2, SMPD4, SNX13, SNX25, SPAG5, SPART, SPTBN1, SPTBN4, SQSTM1, SRRD, SRSF2, SRSF5, SSH2, ST7, STAG2, STAT5A, STAT5B, STAT6, STIL, STING1, STK3, STMN1, SUN2, SUPT5H, SYK, SYNE1, SYNE2, SYNE3, TACC3, TAF1B, TANGO6, TBC1D10C, TBC1D14, TBC1D4, TCF20, TCF21, TERF2IP, TEX10, TGS1, THOC2, THOC7, THRAP3, TJP2, TKT, TLN1, TM9SF3, TMA16, TMA7, TMBIM6, TMED7, TMED7-TICAM2, TMEM132A, TMEM256, TMEM263, TNK1, TPM2, TRAPPC12, TRIM14, TRIM8, TRIO, TRPV2, TRRAP, TSC22D3, TSLIG3A, TSN, TSTD2, TTI1, TUFM, TUT4, TXLNA, TXNDC5, TXNDC9, TXNL1, TXNL4A, TXNRD3, UBA6, UBAC2, UBE2C, UBE2E3, UBE2S, UBQLN1, UBQLN2, UBQLN3, UBQLN4, UBR4, UPF2, UPF3B, USP24, USP47, USP49, USP9X, VASH2, VCP, VHL, VKORC1, VPS13A, VPS16, VPS41, VRK2, WARS1, WASHC2A, WASHC2C, WASHC4, WDCP, WDFY1, WDR20, WDR3, WDR46, WDR74, WDR81, WDR90, WEE1, WIPF2, XPOT, XRCC5, YTHDC2, YY1AP1, ZAP70, ZMIZ1, ZMIZ2, ZNF217, ZNF280D, ZNF503, ZNF683, ZNF703, ZNF770, ZNF852, ZSCAN23, ZWINT

Column: ncomms4600-s4.xlsx-Exclusive_MIPs-Unnamed_4
Caption: Supplementary Data 3List of identified MIPs
Genes (635): ABCD1, ACAP1, ACAP2, ACBD5, ACIN1, ACTN4, ADAR, ADSL, AFTPH, AGER, AGL, AHCTF1, AHSA1, AKAP13, ALDOA, ALG5, AMPD2, ANKK1, ANKRD34C, AP1G1, AP2B1, AP3B1, AP5Z1, ARAP2, ARFGAP1, ARFGAP3, ARHGAP26, ARID1A, ARMC8, ASCC3, ATP5PB, AURKC, BAZ1B, BCL2A1, BCL2L12, BFSP2, BIN3, BLOC1S1, BLOC1S5, BLOC1S6, BRAP, BRD8, BUB1B, BUD13, C18orf21, C19orf53, C1GALT1C1, C3orf38, CAMK1D, CAPN1, CAPN15, CARMIL1, CAVIN2, CBX5, CBX6, CCDC73, CCNB2, CCT2, CD82, CDC23, CDC42BPG, CDH18, CDH9, CDIPT, CDK1, CDK11A, CDK14, CDK17, CDK18, CDT1, CEBPD, CENPE, CENPF, CENPH, CEP104, CEP70, CES4A, CFAP210, CFL1, CFL2, CFLAR, CHD6, CHD7, CHD8, CHD9, CHEK2, CHERP, CHL1, CHMP2B, CHST10, CLCC1, CLEC2D, CLIP2, CLTC, CNP, CNTRL, COMMD9, COPB2, COX15, CPSF2, CRNKL1, CROCC2, CRTAP, CSNK1A1, CSNK2A1, CSNK2A2, CSRP1, CUL3, CUL7, CXCR3, CYP1B1, CYP51A1, DBF4, DCAF15, DCPS, DCTN1, DCTN2, DDX24, DDX27, DDX56, DEK, DHCR24, DHFR, DICER1, DIS3, DNAH6, DNAJA1, DNAJB2, DNM2, DNMBP, DONSON, DPYD, DST, DSTN, DTX3L, DYNC1H1, DYRK1A, DYRK1B, EBF1, EBF3, EDC3, EEF1A1, EEF2, EFTUD2, EID2, EIF3L, EIF3M, EIF4E, ENO1, ENY2, EPM2AIP1, EPS15L1, ERLEC1, EXOC5, EXT2, FAM111A, FAM111B, FAM163A, FAM163B, FAM9C, FANCL, FAR1, FARP2, FASN, FASTKD3, FBXL6, FBXO41, FCMR, FDFT1, FGD2, FIRRM, FLNA, FMNL3, FNBP1, FNDC3A, FNDC3B, FNTA, FOXM1, FRMD4A, FRMD8, FTH1, FTMT, FXR1, G0S2, GBE1, GBP1, GCC1, GCN1, GDAP1, GEN1, GIGYF1, GIGYF2, GNA11, GNA15, GNB5, GNG5, GOLGA5, GOLPH3, GOPC, GOSR2, GRK6, GRP, GSTP1, GSX1, GTF2B, GTF2E2, GUF1, H1-1, H1-2, H1-3, H1-4, H1-5, H1-6, H3-3A, H3-3B, H3-4, H3-5, H3C12, H3C13, H3C14, H3C15, H3C4, H4C11, H4C16, H4C3, H4C8, HACL2, HASPIN, HAUS1, HBA1, HBA2, HDAC5, HDLBP, HEATR1, HELLS, HELZ2, HERC1, HERC5, HERPUD1, HLA-DQA1, HLA-DQA2, HLA-DQB1, HMGB2, HMGB3, HMOX1, HNF1A, HNRNPA3, HNRNPD, HSH2D, HSP90AA1, HSP90AB1, HSP90B1, HVCN1, IARS1, IFIH1, IFRD1, IFT81, IGLL5, IKZF5, IL1A, IL2RB, ILK, IMP3, INO80C, INTS3, INTS6, INTS6L, IRF4, ISM2, ITGAL, ITGB7, ITGB8, ITPR1, ITPR2, ITPRIP, JAK1, JMJD8, KATNA1, KDM1A, KDM5A, KDM5C, KIF11, KIF20B, KIF21B, KIF24, KIF2C, KIFAP3, KIN, KMT2A, KRCC1, KRI1, KSR1, LARS1, LCMT2, LGALS1, LGMN, LIMD2, LMNA, LNPEP, LRBA, LRPAP1, LRRC37B, LSM6, LSP1, LTA, LYN, MACF1, MAD1L1, MAN1A1, MAP7D2, MAPKAP1, MARCHF6, MARS1, MAX, MCM2, MCM3, MCM3AP, MCM5, MCM6, MDM4, MDN1, MED27, METTL1, MFN1, MICOS10, MIIP, MITD1, MKI67, MKLN1, MKNK2, MMP7, MOV10, MPHOSPH9, MRPL54, MRPS15, MRPS17, MRPS33, MRPS7, MSC, MTCH2, MTDH, MTMR6, MTRR, MYC, MYLK, MYO1C, MYO5A, MYO6, NADK, NAE1, NAMPT, NAT10, NCAPD3, NCAPH, NCKAP5, NCOR1, NCOR2, NDE1, NFE2L1, NHLRC3, NLRP2, NLRP6, NMD3, NOC2L, NOMO1, NOMO3, NOP56, NQO1, NSMCE1, NUF2, NUP133, NUP155, NUP50, NUTM1, OAZ1, OR8D1, ORC3, OVCH1, OXTR, PAICS, PARP1, PARP9, PBRM1, PDCD4, PDE6C, PDHA1, PDZD8, PET100, PEX12, PFDN6, PFKFB3, PFKL, PFKM, PFKP, PGAM5, PHTF2, PIEZO1, PIK3CD, PLEKHA6, PLEKHM1, PML, PMPCA, PNCK, PNO1, POLD2, POLH, POLR1A, POLR2C, POLR2G, POT1, PPP1R12A, PPP1R2, PPP1R7, PPP2CA, PPP2CB, PPP4C, PPP6C, PRCC, PRDM1, PRDM10, PRDM2, PRKDC, PRMT2IP, PRPSAP1, PRRC2C, PSIP1, PSMC6, PSMD13, PSMD3, PSMD8, PSME3IP1, PTCHD1, PTPN12, PTPRC, PTPRN, PTPRZ1, PWP2, QARS1, R3HCC1, RAB11FIP1, RAB3GAP1, RABGAP1L, RBBP8, RBL1, REV3L, RFC1, RFX2, RFXANK, RGS14, RHPN2, RILPL2, RIPOR1, RIT1, RNF213, RNF40, RNF5, RNH1, RPA3, RPL23A, RPL29, RPL3, RPL34, RPL4, RPL5, RPL9, RPRD1A, RPS10, RPS13, RPS25, RPS27, RPS27L, RPS3A, RRM2, RTF2, RUBCNL, RWDD4, SACS, SBNO2, SEC62, SEL1L, SEPTIN7, SERF2, SERPINB9, SERTAD3, SETX, SF3A1, SF3B2, SGSM2, SIGLEC9, SIN3A, SIN3B, SKA2, SLC16A6, SLC25A17, SLC25A32, SLFN11, SLFN13, SMARCAD1, SMARCD1, SMARCD2, SMARCE1, SMC1A, SMC3, SMC5, SMG9, SMN1, SMN2, SMPD4, SNX13, SNX25, SPAG5, SPART, SPTBN1, SPTBN4, SQSTM1, SRRD, SRSF2, SRSF5, SSH2, ST7, STAG2, STAT5A, STAT5B, STAT6, STIL, STING1, STK3, STMN1, SUN2, SUPT5H, SYK, SYNE1, SYNE2, SYNE3, TACC3, TAF1B, TANGO6, TBC1D10C, TBC1D14, TBC1D4, TCF20, TCF21, TERF2IP, TEX10, TGS1, THOC2, THOC7, THRAP3, TJP2, TKT, TLN1, TM9SF3, TMA16, TMA7, TMBIM6, TMED7, TMED7-TICAM2, TMEM132A, TMEM256, TMEM263, TNK1, TPM2, TRAPPC12, TRIM14, TRIM8, TRIO, TRPV2, TRRAP, TSC22D3, TSLIG3A, TSN, TSTD2, TTI1, TUFM, TUT4, TXLNA, TXNDC5, TXNDC9, TXNL1, TXNL4A, TXNRD3, UBA6, UBAC2, UBE2C, UBE2E3, UBE2S, UBQLN1, UBQLN2, UBQLN3, UBQLN4, UBR4, UPF2, UPF3B, USP24, USP47, USP49, USP9X, VASH2, VCP, VHL, VKORC1, VPS13A, VPS16, VPS41, VRK2, WARS1, WASHC2A, WASHC2C, WASHC4, WDCP, WDFY1, WDR20, WDR3, WDR46, WDR74, WDR81, WDR90, WEE1, WIPF2, XPOT, XRCC5, YTHDC2, YY1AP1, ZAP70, ZMIZ1, ZMIZ2, ZNF217, ZNF280D, ZNF503, ZNF683, ZNF703, ZNF770, ZNF852, ZSCAN23, ZWINT

Column: ncomms4600.nxml--Gene_symbol
Caption: Data 3. The 13 unambiguously assigned MiHAs were exclusively detected (Table 1) or shared (**Table 2A**)  MiHAs detected in both subjects and coded by loci harbouring ns-SNPsMCPH1MDM1FAM82BTMEM132AMAGEF1TRIP11IMMTDLGAP5ZWINTMIIP
Genes (10): DLGAP5, IMMT, MAGEF1, MCPH1, MIIP, RMDN1, SAXO6, TMEM132A, TRIP11, ZWINT
